Source: Rummagene, which extracts columns of genes from supplementary tables. Genes are given as human symbols even where the study used another organism, and not in the table's order.

Genes (14): LRRK2, CD44, CA12, MET, GNAS, CRABP1, LRP4, GAPDH, CDH2, FN1, CITED1, CLDN1, FTH1, ECM1
Column: Supplemental_Table_S1.pdf-0-Gene_name

Genes (7): FN1, GAPDH, CA12, CRABP1, LRP4, ECM1, CD44
Column: Supplemental_Table_S1.pdf-2-Gene_name; Supplemental_Table_S1.pdf-3-Gene_name

Genes (254): QPCT, DUOX2, CDH2, HPN, CTAGE9, CC2D2B, CIART, MDM2, MED13, DPYSL3, MSN, CMYA5, SMPDL3B, DOCK10, RCN2, H3C14, ENO3, APOE, RNF19B, ITGA2, GPX1, ITPR2, SLC47A1, ABCC6, SHROOM4, ECM1, NELL2, ATP11A, TUBA4A, ZNF728, RNF145, APLP2, SERPINE2, AHNAK2, PASK, SMR3B, CPD, UBE2A, VAV3, TBX3, BHLHE40, FTH1, DUOXA2, EPS8, S100A9, CKS2, RAD23B, CCL18, DDB2, TMEM87A, CA11, APOC1, CLDN1, ENPP2, CAMK2D, ZCCHC12, PHGDH, NR1D1, CD27, FXYD5, PCDH7, H3C15, KCNAB1, RNF146, EPOR, MPP7, PCSK5, CTSB, COL8A1, BLNK, HMGA2, DUSP6, TPD52L1, KLHDC8A, DGAT2, ARHGAP36, MTUS1, PLD3, MPZL2, LRP4, AK1, BHLHE41, S100A1, H2BC9, NID1, LPL, RNF128, SERINC2, GANC, TUSC3, TESC, TENM1, ENPP3, FRMPD2, RXRG, SLIT1, MYEF2, NQO1, TNFRSF10C, ADAMTS9, H2AC13, PSAT1, PLA2G2A, TNFRSF10B, SERGEF, INSR, GNAS, ST3GAL5, FN1, PHEX, ESYT3, AGR2, NPIPB6, RASD1, BAZ1A, CA2, CFAP251, FAH, DTNA, TGFBI, ACO1, ABCA1, FAM177A1, LIPH, ST6GAL2, NEU1, ITGB5, H1-3, PEBP4, CCND2, PARP1, PIWIL1, GSDMB, LMO3, SLC25A38, GALNT7, NMU, EIF2S2, MAP4K4, PLCB4, PTGR1, MALL, XPOT, CKMT2, RNF187, CCND1, SSBP2, PROS1, CA12, H3C2, LRRK2, NT5E, TMC6, GGCT, S100A8, SPRY1, CTSS, IGSF1, H3C8, ACY1, PDE8B, THBS1, COXFA4L3, HIP1, SHMT2, PPP1R7, P4HA2, IGF2BP2, CDH3, DBI, COL4A1, TNIK, RAB27A, GPAM, DPRX, FAM20A, SFTPA1, SNX25, HHATL, ST6GAL1, CFI, PDK4, MAOA, H3C3, PDZK1IP1, CAPN3, TM7SF3, PPP1R2, PLP1, NTRK3, ABCC3, YARS1, SPP1, PCSK2, MTHFD1L, SPRED1, LAMP3, CADPS2, RHOBTB3, XPR1, SERPINA1, ZFP36L1, GXYLT2, IRS4, SLC17A5, NRP2, SPINT1, MTSS1, MERTK, DPP4, ABR, MFSD2A, SH3PXD2B, PTPN20, ZNF675, ASNS, EFHD2, EDN3, MET, SCG5, MDK, H2AC16, CITED1, PSD3, SLC14A2, TGFB1, NPC2, HK2, SLC7A2, SLC34A2, NBEA, AKR1C3, CD44, GALE, ETV5, HDAC9, SPATS2, PGAM2, TKT, ASAH2, STK32A, ABCG1, CFAP44, NMB, PRDM1, H3C7, ALDH3A2, PBX3, IGFBP3, PLP2, FRMD3, ADK, ENTPD1, SLC39A10
Column: Supplemental_Table_S2.xlsx-Upregulated_Genes-Gene_ID

Paper: PMC12152851
